Source: Rummagene, which extracts columns of genes from supplementary tables. Genes are given as human symbols even where the study used another organism, and not in the table's order.

Genes (13): RPL29 RPS15 RPL3 RTCA ACTB CNOT8 EEF1A1 GAPDH RPL9 RPL19 RPL14 RPS15A RPL18
Column: 1471-2164-11-75.nxml--Gene_symbol
Caption: in all experimental conditions and exhibit low coefficient of variation (CV) in their expressions [25,26,3**1**]  Selection of candidate reference genes from microarray dataRPL29RPL10aLOC292640LOC498143LOC317275RPS15ARBPRPL14EEF1A1RPS15ARPL18REPS1 (P)LOC363720CNOT8RTCD1RPL19NDUFB6 (P)RPL9LOC499803RPL3ACTBGAPDH

Paper: PMC2831847
